Gene lists read by software from the paper's tables and supplementary files (Rummagene). Names were converted to human gene symbols, whatever the organism studied; row order is not kept.

Genes (10): AGRN CCN1 FGB LAMA3 LAMB1 LAMB3 LAMC1 LAMC2 THBS1 VCAN
Column: JCB_200910095.nxml--Gene_symbol
Caption: was the dominant ECM protein secreted and deposited on the substrate by MCF-10Aeco cells (**Table I**)  Mass spectrometry analysis of ECM proteins deposited by MCF-10A cellsLAMA3LAMB3LAMC2LAMB1LAMC1AGRNCYR61THBS1VCANFGB

Paper: PMC2878951
